Paper: PMC10241519
Source: Rummagene, which extracts columns of genes from supplementary tables. Genes are given as human symbols even where the study used another organism, and not in the table's order.

Column: elife-86504-fig7-data1.xlsx-Cell_communication-Unnamed_2
Caption: Cell communication of skin cells in Figure 7A
Genes (54): PTN LAMA2 PTPRM CXCL8 ANGPTL1 CCL5 CADM3 COL1A1 MDK CDH1 EDN1 FN1 IL1B MPZL1 COL1A2 LAMA3 CCL2 CDH5 ITGB2 ANGPTL2 COL6A3 JAM2 COL6A2 LAMC1 ANGPTL4 JAG1 SELE COL4A2 ESAM ADGRE5 NCAM1 ANGPT2 PTPRC CD46 HSPG2 PECAM1 COL4A1 NAMPT SEMA7A IL1A LAMB2 CCL14 MIF LAMB1 PDGFA THBS1 LAMA4 APP VEGFA TNXB ADM CXCL2 THBS2 DLL4

Column: elife-86504-fig7-data1.xlsx-Cell_communication-Unnamed_3
Caption: Cell communication of skin cells in Figure 7A
Genes (33): JAG1 SDC2 ICAM1 CDH5 GLG1 DAG1 PTPRM MRC1 CDH1 LRP1 PDGFRA CALCRL ACKR1 JAM2 ALK NCAM1 NOTCH2 PLXNC1 PECAM1 IL1R2 CD44 EDNRB FLT1 MPZL1 FGFR1 ESAM CADM3 CD47 CD55 NUCLEOLIN SDC1 CD74 PDGFRB

Column: elife-86504-fig7-data1.xlsx-Cell_communication-Unnamed_8
Caption: Cell communication of skin cells in Figure 7A
Genes (24): NAMPT PTN ITGB2 PECAM1 F11R MPZ ESAM CDH5 FN1 CD46 CRYGC MIF ADGRE5 CHDH IL1A APP THBS1 RNASE2 PTPRC CALCR VEGFA PTPRM SELE NCAM1
